Paper: PMC4989457 (part 3 of 6)
Source: Rummagene, which extracts columns of genes from supplementary tables. Genes are given as human symbols even where the study used another organism, and not in the table's order.

Column: 13073_2016_339_MOESM3_ESM.xls-THCA_S-hugo_id
Genes (65): ALDH3A1, ATP2C2, AURKC, BDNF, C1QTNF7, CCNF, CCZ1B, CD247, CDH16, CFAP92, CIB2, CNTN6, COLEC11, CRPPA, DIO1, DNAJC27, FAM186B, FASTKD2, FGF1, FOLR2, GAS7, GATA3, GCOM1, GMEB1, GPAM, GPER1, HSPA1L, IL20RB, IRAG2, ITPRIPL1, KLHL32, LCOR, LGI3, LPIN3, LYNX1, MCM8, MTRR, NEDD4L, NHS, ODAD3, OSBPL6, PARVB, PEG3, PFDN6, PIMREG, PLXNB3, PRH1, PROSER1, RABEPK, RGS9, RIN3, SASS6, SKA3, SLFNL1, SMARCAL1, STAT4, STXBP4, SYNE3, TMEM139, TMEM79, TRMT10A, URGCP, WNT4, ZNF214, ZNF823

Column: 13073_2016_339_MOESM3_ESM.xls-THCA_T-hugo_id
Genes (31): ANKRD65, ANO5, ATP2C2, CIB2, COLEC11, DHODH, EDA, EDARADD, ELAPOR2, ERBB4, FCRLB, FGD4, GPER1, GRAMD1C, GRIN2C, HYAL2, LGI3, LTF, NEB, NEXN, NOSTRIN, PEG3, PYGM, RGS9, RPL14, TMEM79, USP6, VIPR1, ZIK1, ZNF214, ZNF596

Column: 13073_2016_339_MOESM3_ESM.xls-ER__ER--hugo_id
Genes (1610): AASDH, AASS, ABCA2, ABCA3, ABCB9, ABCC1, ABCD1, ABCD3, ABCG1, ABCG2, ABL1, ABR, ACACB, ACADSB, ACE, ACLY, ACP5, ACSF2, ACSS3, ACTR3B, ADAM9, ADAMTS12, ADAP1, ADD3, ADGRF5, ADGRG1, ADGRG6, ADHFE1, ADORA2A, ADORA3, AFF1, AFF3, AGAP1, AGAP3, AGO1, AGPAT1, AGPAT3, AGTPBP1, AHCYL2, AKAP19, AKAP7, AKNA, AKR7L, ALCAM, ALDH16A1, ALDH18A1, ALG2, ALKBH8, ALPL, ALS2, AMFR, AMMECR1, AMN1, AMPH, AMZ2, ANAPC5, ANAPC7, ANGEL2, ANGPT1, ANKDD1A, ANKFY1, ANKIB1, ANKMY1, ANKRD13A, ANKRD13B, ANKRD26, ANKRD28, ANKRD42, ANKS1B, ANKS3, ANLN, ANO10, ANXA2R, AP1B1, AP1G2, AP1S2, AP2B1, AP4B1, AP4E1, APH1A, API5, APOL3, APPL2, ARAP1, ARB2A, ARCN1, ARFIP1, ARHGAP19, ARHGAP22, ARHGAP32, ARHGAP33, ARHGAP45, ARHGEF11, ARHGEF15, ARHGEF33, ARHGEF6, ARHGEF7, ARHGEF9, ARID2, ARIH2, ARMC6, ARMC9, ARMH3, ARNT, ARSD, ARVCF, ASAP2, ASB13, ASB2, ASCC1, ASPRV1, ATAT1, ATF2, ATF7, ATG16L1, ATG16L2, ATG2A, ATG4A, ATG9A, ATL1, ATL2, ATP11A, ATP13A1, ATP13A3, ATP2B1, ATP2C2, ATP6V0A1, ATP6V1C2, ATP6V1G2, ATP6V1H, ATP7B, ATP8B3, ATP9A, ATP9B, ATRX, ATXN7L1, ATXN7L3, AUH, AURKB, AZI2, B3GNT5, BAG5, BAHD1, BAIAP3, BAZ2A, BAZ2B, BBS4, BBS9, BCAR3, BCAS4, BCAT2, BCL9L, BCOR, BDKRB2, BEST1, BGLAP, BICD2, BID, BLTP3B, BMF, BNIP2, BPGM, BRCA1, BRF1, BRWD3, BTBD3, BTBD8, BTBD9, BTN2A1, BTN2A2, BTRC, C1QTNF1, C3orf18, C5orf22, C6orf89, CA12, CA13, CABYR, CACNA1D, CACNA1H, CACNA2D2, CACNB2, CACNB3, CACNB4, CACTIN, CALD1, CAMK2B, CAMSAP1, CAMTA2, CAND1, CAP2, CASKIN2, CASP2, CASP7, CASZ1, CBFA2T3, CC2D2A, CCDC110, CCDC121, CCDC186, CCDC24, CCDC40, CCDC50, CCDC66, CCDC77, CCDC92, CCNF, CCNT1, CCR6, CD109, CD14, CD22, CD44, CD46, CD47, CD99L2, CDC42SE2, CDH1, CDK18, CDK20, CDKL3, CDON, CEP290, CEP68, CEPT1, CERKL, CERT1, CFAP157, CFAP69, CFAP70, CFLAR, CHAMP1, CHD8, CHEK1, CHIC1, CHM, CHN2, CHPF2, CIB2, CIZ1, CLASP2, CLCN2, CLCN7, CLDN12, CLN3, CLOCK, CLTCL1, CMKLR1, CNOT10, CNOT6, COA1, COASY, COG4, COL13A1, COL16A1, COL18A1, COL24A1, COMMD5, COPB2, COQ10A, CPAMD8, CPEB2, CPEB3, CPEB4, CPLANE1, CPLX1, CPNE2, CPNE3, CPNE5, CRACD, CROT, CSDE1, CSE1L, CSF3R, CSPP1, CSTF3, CTCF, CTDSP2, CTDSPL2, CTH, CTNNA1, CTNNB1, CTNND1, CTTN, CUL1, CUL2, CUL4B, CUX1, CWF19L1, CYB561, CYB561D1, CYB5R2, CYFIP2, CYP21A2, CYP4V2, CYP4X1, CYP51A1, CYTH1, DACH1, DAGLB, DBF4B, DCAF10, DCAF7, DCLK1, DCLRE1B, DCP1A, DCP2, DCUN1D2, DDX3X, DDX42, DDX6, DEF8, DENND1A, DENND1C, DENND2B, DENND5B, DENND6B, DEPDC1, DESI2, DGCR8, DGKD, DHCR24, DHPS, DHRS13, DHX57, DHX9, DIAPH1, DIAPH2, DICER1, DIDO1, DIP2B, DIS3L, DLG3, DMD, DMPK, DMTF1, DMXL2, DNAI4, DNAJA4, DNAJB2, DNAJC12, DNAJC25, DNAJC27, DNAJC3, DNASE1L1, DNM1, DNMBP, DOCK7, DOCK8, DOK1, DOLPP1, DONSON, DOP1B, DRC4, DRC9, DSN1, DSP, DTNA, DTX3L, DUOX1, DUSP22, DYNC1I2, DYNC1LI2, DYNC2H1, DYRK1A, DYSF, DZIP3, EAF1, ECI2, EDARADD, EDC4, EDN1, EFCAB11, EFCAB13, EFNA3, EGR2, EGR3, EIF3L, EIF4B, EIF4E2, EIF4E3, EIF4H, ELAPOR1, ELAPOR2, ELF1, ELK1, ELMO2, ELMO3, ELP2, ELP3, EMB, EMID1, ENC1, ENDOV, ENPP2, ENPP5, ENTPD5, ENTREP3, EPAS1, EPB41L1, EPHB1, EPHB6, EPHX2, EPS15, EPS15L1, EPS8, EPS8L1, EPS8L2, ERBB2, ERBIN, ERC1, ERCC4, ERCC6, ERI2, ERLIN1, ERMAP, ERMARD, ERMP1, ESR1, ESRP2, ETFBKMT, ETS1, ETV5, EVL, EXD2, EXD3, EXO5, EXOC1, EXOC2, EXOC4, EXOC6, EXOC7, EXOSC3, EXPH5, EZH1, FAAP100, FAH, FAM111A, FAM114A2, FAM120A, FAM120B, FAM120C, FAM131B, FAM13A, FAM169A, FAM186B, FAM193A, FAM47E, FAM53C, FAM81A, FANCM, FASTKD4, FAT1, FAXDC2, FBXL16, FBXL2, FBXL5, FBXO3, FBXO36, FBXO5, FBXW7, FCHO2, FCHSD2, FCMR, FCSK, FES, FGD3, FGD4, FGD5, FGFR1OP2, FGFR3, FGGY, FIGNL1, FILIP1, FIRRM, FKTN, FLNB, FMO3, FNBP1L, FNIP1, FNTB, FOSL1, FOXA1, FOXO3, FOXP1, FRMD4B, FRMD6, FRMD8, FRS2, FRY, FYB1, FYN, G6PC3, GAA, GABPA, GALK2, GALNT11, GALNT7, GAPVD1, GAR1, GARIN2, GARIN5A, GARNL3, GAS7, GASK1B, GATA2, GCC2, GCH1, GCNT2, GDF9, GET1, GFOD2, GHDC, GHR, GJA5, GJC1, GK, GLI3, GLS, GLS2, GMFB, GNA13, GNE, GNPDA2, GNS, GOLGA4, GOLGA8A, GOLIM4, GORASP1, GPALPP1, GPD2, GPER1, GPHRA, GPR132, GPR137, GPR155, GPR68, GPRASP3, GPSM2, GRAMD1C, GRAMD4, GRAP2, GRB7, GREB1, GSAP, GSK3B, GSKIP, GSTCD, GTF2IRD2, GTF3C1, GUCD1, GYS1, H2AZ2, HACE1, HARS2, HAUS6, HDAC11, HDAC9, HDX, HEATR6, HECTD2, HERC3, HIPK1, HIVEP3, HLA-G, HMBOX1, HMGCR, HMGCS1, HNMT, HNRNPA3, HNRNPF, HOMER3, HOOK1, HP1BP3, HPS3, HSD11B1L, HSD17B4, HSDL2, HSH2D, HSP90AB1, HSP90B1, HSPA1L, HTR2B, HYCC1, HYCC2, HYKK, IARS1, IBA57, IBTK, ICOSLG, IDE, IDNK, IFIT3, IFT172, IGF1, IGF2BP2, IKZF2, IL18BP, IL1RN, ILDR1, INAVA, INCENP, INPP4A, INPP4B, INPP5J, INPP5K, INTS14, INTS3, INTS9, INVS, IPO11, IQCE, IQCH, IQCK, IQGAP2, IRAG1, IRAK4, IRGQ, ISLR, ISOC2, IST1, ISYNA1, ITGA2, ITGA6, ITGA7, ITGB3BP, ITGB4, ITGB7, ITIH5, ITPR1, ITSN1, IZUMO4, JAK1, JAM3, JARID2, KALRN, KANK1, KAT7, KBTBD4, KCNAB1, KCNIP3, KCNJ14, KCNMA1, KDM2B, KDM3A, KDM4B, KDM8, KEAP1, KIAA0040, KIAA0319L, KIAA0513, KIAA1549, KIF13B, KIF14, KIF1B, KIF20B, KIF21A, KIF23, KIF27, KIF2C, KIF3B, KIF5C, KITLG, KLHDC1, KLHL12, KLHL18, KLHL20, KLHL7, KLHL8, KMT5B, KMT5C, KPNA6, KPNB1, KRABD4, KRAS, KREMEN1, L3MBTL4, LAMA2, LAMA3, LAMB3, LARP1B, LARP6, LARS1, LARS2, LAS1L, LATS1, LDLRAP1, LEPR, LETM2, LHX6, LIG4, LILRA2, LIMA1, LIMCH1, LIMK2, LIN54, LIPA, LMBRD1, LMLN, LMTK1, LNPEP, LPCAT3, LRBA, LRIG1, LRP2BP, LRRC14, LRRC34, LRRC37A2, LRRC49, LRRC75B, LRRC8A, LRRFIP2, LSM14B, LSP1, LSR, LSS, LTB4R, LTBP1, LTBP3, LTBP4, LYNX1, LYPD5, LYRM9, LYSMD1, MACF1, MAGED2, MAGI3, MAGT1, MAML3, MAN1C1, MAN2B2, MANBA, MANBAL, MANSC1, MAP2K4, MAP3K6, MAP3K7, MAP4, MAP4K3, MAP9, MAPK7, MAPK8IP3, MAPKBP1, MAPRE2, MAPT, MARCHF7, MARF1, MAU2, MBD1, MBNL2, MBOAT1, MBTPS1, MBTPS2, MCM8, MCRIP2, MCTP2, MDM4, MECP2, MED1, MED12, MED20, MED23, MERTK, MEST, METAP1, METTL26, MFAP3, MFGE8, MFN2, MFSD1, MFSD6, MGAT1, MGAT4A, MICAL2, MICB, MICU1, MIEF2, MIER3, MINDY2, MKNK2, MKRN2, MLH3, MLLT10, MOB3A, MORN1, MPI, MPP7, MRPL35, MRPS12, MRPS27, MRS2, MRTFA, MRTFB, MSH6, MSL2, MSL3, MSMO1, MTFP1, MTM1, MTR, MTREX, MTRR, MVK, MXI1, MYB, MYBBP1A, MYLK, MYO10, MYO18A, MYO1G, MYO5A, MYO6, MYO9A, MYOF, MZB1, NABP1, NAPB, NAT1, NAT10, NAV1, NAXD, NBEAL1, NBEAL2, NBPF11, NBPF3, NCAPG2, NCDN, NCEH1, NCK1, NCKAP1L, NCKAP5L, NCOA1, NCOA3, NCOA4, NCOA7, NCSTN, NDE1, NDRG1, NDRG3, NDUFA5, NECTIN2, NEDD4L, NEGR1, NEIL2, NEK1, NEK11, NEK6, NELL2, NEMP1, NF2, NFATC4, NFE2L1, NFIA, NFIB, NFKBIL1, NFRKB, NHS, NHSL1, NIF3L1, NIN, NIPA1, NIPBL, NOS3, NOSTRIN, NOTCH4, NOVA1, NPAT, NPC1, NPEPPS, NPIPB5, NPNT, NR4A2, NRL, NRXN2, NSD2, NSF, NSRP1, NSUN2, NT5C3A, NUBPL, NUDT6, NUMB, NUP155, NUP214, NUP62, OBSCN, OGDH, OPHN1, OPRL1, ORAI2, OSBP2, OSBPL3, OSBPL6, OSBPL8, OSBPL9, P2RX5, PAAF1, PALM, PAMR1, PAN3, PAPOLA, PAPOLG, PAQR3, PAQR6, PARD3, PARN, PARP8, PARP9, PASK, PAX6, PAX8, PBLD, PBX1, PCBP4, PCCA, PCDH1, PCDH19, PCDH7, PCED1A, PCYT2, PDCD1LG2, PDE2A, PDE4A, PDE4D, PDE8A, PDE8B, PDE9A, PDK4, PDP1, PDPK1, PDXDC1, PDZD4, PDZK1, PECR, PEX1, PFKFB4, PFKM, PGAP3, PGBD3, PGP, PGPEP1, PHACTR4, PHF10, PHF19, PHF3, PHF6, PHIP, PHLDB2, PI15, PI4K2A, PI4KA, PI4KB, PID1, PIDD1, PIGA, PIGG, PIGQ, PIK3C2B, PIK3R1, PIMREG, PISD, PKD1L1, PKIB, PKIG, PKN2, PLA1A, PLA2G15, PLA2G4C, PLAAT3, PLCB3, PLCB4, PLCD1, PLCD4, PLEC, PLEKHA2, PLEKHG1, PLEKHG3, PLEKHG5, PLEKHM1, PLSCR3, PMEL, PMP22, PNPO, POC5, POGK, POGZ, POLK, POLR2B, POLR3B, POLR3E, POLR3G, POU2F3, PPARD, PPEF1, PPFIA1, PPFIBP1, PPIG, PPIL6, PPIP5K1, PPM1A, PPME1, PPP1R16A, PPP3CA, PPP3CC, PPP6R3, PRDM10, PRDM2, PREX1, PRIMPOL, PRKAB2, PRKAG2, PRKCH, PRKCI, PRKD2, PRMT3, PRMT9, PROCA1, PRORP, PRP4K, PRR29, PRRT3, PRX, PRXL2A, PSAP, PSAT1, PSD3, PSMC3IP, PSMD2, PSMF1, PTBP1, PTGER3, PTK2B, PTK6, PTPDC1, PTPN13, PTPN22, PTPN23, PTPN3, PTPN6, PTPRB, PTPRF, PTPRN2, PTPRS, PUM1, PUM2, PUS10, PUS7L, PXYLP1, QTRT2, R3HDM4, RAB11FIP3, RAB2B, RAB37, RAB3IP, RAB5B, RABEPK, RABGAP1, RABGAP1L, RABL2A, RAD51B, RAD52, RALGAPA1, RALGPS2, RAPGEF6, RARG, RASGEF1A, RASGRP1, RASGRP3, RASSF5, RASSF7, RBIS, RBL2, RBM10, RBM15, RBPJ, RBSN, RC3H2, RDH13, RECK, REEP1, RERE, RERG, RETREG1, RFWD3, RFX2, RGL2, RGPD6, RGS11, RGS12, RIBC1, RICTOR, RIMKLB, RIN1, RINT1, RIPK2, RIPK3, RLF, RMI1, RNASEL, RNF123, RNF14, RNF157, RNF185, RNF213, RNF216, RNF43, ROBO4, RORC, RPH3AL, RPL10, RPL15, RPL36A, RPS24, RPS6KA1, RPS6KC1, RPTOR, RRM1, RRN3, RRP12, RTL10, RTN1, RTN2, RUNDC1, RUNDC3B, S100A13, SACM1L, SAMD9, SANBR, SARDH, SASH1, SASS6, SAXO2, SBF2, SBNO2, SCAF4, SCAI, SCAMP3, SCAMP5, SCAP, SCFD1, SCHIP1, SCIN, SCMH1, SCN4B, SCNN1D, SCRIB, SCRN1, SDCCAG8, SDK1, SEC14L1, SEC61A1, SECISBP2, SEMA3C, SEMA3F, SEMA4A, SEMA6D, SENP1, SENP2, SEPTIN1, SEPTIN3, SEPTIN6, SEPTIN9, SERHL2, SERINC1, SERPINB9, SERPINF2, SESN1, SETD4, SETD5, SEZ6L2, SF1, SFXN3, SFXN5, SGMS1, SGPL1, SGSH, SH2D3C, SH2D4A, SH3BGR, SH3KBP1, SHANK2, SHF, SHISA5, SHOC2, SHROOM2, SHTN1, SIDT1, SIDT2, SIGIRR, SIK3, SIM2, SIN3B, SINHCAF, SIPA1L1, SIRT1, SIRT3, SIX5, SKA3, SKIC2, SKIL, SKP2, SLC11A2, SLC12A6, SLC13A3, SLC16A3, SLC16A4, SLC17A5, SLC20A2, SLC23A2, SLC25A30, SLC25A44, SLC25A45, SLC26A1, SLC26A11, SLC27A2, SLC27A4, SLC29A1, SLC29A3, SLC2A11, SLC2A9, SLC30A5, SLC35D4, SLC35F6, SLC37A2, SLC37A3, SLC38A2, SLC38A9, SLC39A10, SLC43A3, SLC44A2, SLC4A7, SLC6A9, SLC7A8, SLC8A1, SLC9A1, SLC9A6, SLC9A8, SLCO2A1, SLCO2B1, SLF1, SLMAP, SMAD3, SMAGP, SMARCA4, SMARCAD1, SMARCC1, SMARCD1, SMCHD1, SMG6, SMG7, SMPD3, SMPD4, SMYD3, SMYD5, SND1, SNRK, SNRNP200, SNRNP70, SNRPA, SNRPB, SNX10, SNX14, SNX30, SOCS6, SOS1, SP1, SPACA9, SPART, SPATA24, SPATA33, SPATA6, SPATA6L, SPATA7, SPDEF, SPDYE6, SPEN, SPNS1, SPOCD1, SPOUT1, SPTBN1, SRBD1, SRGAP1, SRGAP3, SRI, SRP68, SRPK2, SSBP2, ST3GAL3, ST6GALNAC6, ST7, ST8SIA1, STAC3, STAM, STARD5, STAT2, STAT3, STAT6, STAU2, STBD1, STEAP3, STEAP4, STIM2, STK26, STK35, STK36, STK4, STRIP2, STRN3, STX2, STXBP4, SUCO, SUOX, SUPT5H, SWAP70, SYBU, SYNE1, SYNGAP1, SYNGR1, SYNM, SYP, SYT17, SYTL2, SYTL4, SZT2, TAB2, TACC1, TAFA5, TANK, TAOK1, TAOK2, TAPT1, TARBP2, TARS1, TASOR, TASOR2, TBC1D1, TBC1D13, TBC1D14, TBC1D15, TBC1D17, TBC1D19, TBC1D22B, TBC1D23, TBC1D24, TBC1D25, TBC1D8, TBCK, TBL1X, TBL1XR1, TBX15, TCAIM, TCEA2, TCF12, TCTN3, TDRD7, TECPR2, TEDC1, TEDC2, TEK, TERF1, TESK2, TESMIN, TET2, TEX264, TFCP2L1, TFPI, TFRC, TGFA, TGFBR3, TGM2, THAP4, THAP6, THNSL2, THOC5, THSD4, THYN1, TIAM1, TIGD6, TJP1, TJP2, TLK1, TLN2, TLR3, TLR9, TM7SF2, TMCC1, TMEFF1, TMEM101, TMEM108, TMEM135, TMEM143, TMEM144, TMEM163, TMEM175, TMEM25, TMEM254, TMEM255A, TMEM260, TMEM53, TMEM63B, TMEM67, TMEM8B, TMPPE, TNFAIP8, TNFRSF10C, TNFRSF18, TNFRSF19, TNFRSF6B, TNFRSF8, TNPO1, TNPO2, TNRC6A, TOGARAM1, TOM1L1, TOM1L2, TOP3A, TOR2A, TP53, TP53BP2, TP53RK, TP73, TPCN1, TPK1, TPRG1, TPST2, TRABD, TRAF1, TRAF5, TRAPPC11, TRAPPC12, TRAPPC2, TRERF1, TRIM33, TRIM34, TRIM37, TRIM45, TRPC4AP, TRPM4, TRPV1, TSC1, TSGA10, TSLIG3A, TTBK2, TTC27, TTC3, TTC39C, TTC7A, TTC8, TTLL4, TTN, TTPAL, TUBA8, TUBD1, TUBG2, TUBGCP2, TUBGCP3, TUFT1, TUG1, TUT7, TVP23A, TXNDC16, TXNIP, TYK2, UBA1, UBAP2, UBL7, UBOX5, UBR2, UCHL1, UGP2, UHRF1, ULK4, UNG, UPF1, UPF3B, UPRT, UQCC1, URI1, USF2, USO1, USP10, USP22, USP3, USP32, USP37, USP45, VAV1, VEGFA, VIPR1, VNN1, VPS29, VPS39, VPS50, VPS8, VWA5A, WARS1, WASF3, WASHC4, WDR19, WDR25, WDR6, WDR73, WIZ, WNT5B, WNT7B, WWC1, WWC2, WWC3, WWP2, XIAP, XPO7, XRN1, XRN2, XRRA1, YIPF1, YTHDF3, ZBTB24, ZBTB40, ZBTB43, ZBTB48, ZBTB7B, ZC3H7A, ZDHHC13, ZDHHC14, ZDHHC5, ZDHHC8, ZEB1, ZFP2, ZFP64, ZFP69B, ZFPM2, ZFTRAF1, ZFX, ZFYVE1, ZFYVE19, ZFYVE26, ZFYVE28, ZKSCAN1, ZMAT1, ZMIZ1, ZMYM4, ZMYM6, ZMYND10, ZMYND12, ZNF134, ZNF136, ZNF17, ZNF182, ZNF19, ZNF195, ZNF207, ZNF219, ZNF248, ZNF260, ZNF274, ZNF28, ZNF30, ZNF311, ZNF317, ZNF343, ZNF35, ZNF365, ZNF384, ZNF385A, ZNF410, ZNF417, ZNF430, ZNF436, ZNF44, ZNF445, ZNF45, ZNF484, ZNF493, ZNF500, ZNF506, ZNF532, ZNF540, ZNF548, ZNF549, ZNF562, ZNF573, ZNF586, ZNF596, ZNF605, ZNF606, ZNF615, ZNF619, ZNF620, ZNF621, ZNF626, ZNF644, ZNF671, ZNF680, ZNF7, ZNF718, ZNF761, ZNF772, ZNF791, ZNF793, ZNF805, ZNF823, ZNF839, ZNF90, ZSCAN18, ZSCAN2, ZSCAN20, ZSCAN32, ZWILCH, ZYG11B, ZZZ3

Column: 13073_2016_339_MOESM3_ESM.xls-ER-_pathN-hugo_id
Genes (120): ADAMTS6, ADAMTS9, ADGRF5, ADIPOR2, AFF3, ANGPT1, ANK2, ANKRD42, BAIAP3, BIN2, C1QTNF1, CA12, CARF, CD46, CD99, CDK20, CFAP119, CHIC1, CLEC5A, CLIP4, CPEB3, DNAJB4, DRC9, EIF3CL, EOGT, ETV5, EYA2, FAM216A, FAM219A, FAM78B, FGD4, GATA2, GPER1, HACE1, HEYL, IREB2, ITGA6, JAM3, KBTBD4, KCNAB1, KIF23, KMT5A, LAMB3, LGR4, MAGED4B, MAP3K13, MEST, MFSD8, MPP2, MRO, MTERF1, MTR, MYBBP1A, N4BP2, NCAM1, NEGR1, NKIRAS1, NME1-NME2, NME6, NOS1AP, NUDT13, OLFML1, OSBPL5, PAQR6, PARP3, PAX8, PDE1A, PHIP, PLEKHN1, POLR3G, PRELID3A, PRR3, PRXL2A, PUS7L, RALGPS2, RASGRP3, RASSF7, RECK, RNF6, RPS9, RTN2, SAAL1, SCG5, SEPTIN3, SERHL2, SERPINB9, SLC9A5, SMIM8, SMPD3, SMYD3, SNRK, SORBS1, SP4, SP6, SRGAP3, STARD5, STRIP2, SUV39H2, SYN1, SYP, TAFA5, TEX9, TM7SF2, TMEFF1, TMEM117, TRIM32, TRIM36, VNN1, WDR37, WWP2, XRRA1, ZEB1, ZFP37, ZNF311, ZNF382, ZNF444, ZNF557, ZNF573, ZNF626, ZNF772

Column: 13073_2016_339_MOESM3_ESM.xls-ER__pathN-hugo_id
Genes (72): ACAN, ACKR4, ACOT9, ACSL4, ADD3, ADGRG6, ANKRD6, CAB39L, CACNB4, CBS, CCNG2, CCR6, CD72, CDNF, CENPK, CFL2, CHN2, COL13A1, COL27A1, DBNDD1, DMD, DNAL1, DUOX1, EIF4E3, ELOVL7, ELP5, FAM184A, FANCA, FCGR3A, GATA6, GGT1, HCK, HSF2BP, HSPA1L, IRAG2, IZUMO4, KIF15, KLHDC1, LAT, LIG4, LPIN3, LRRC8D, LYRM9, MCTP2, NAPB, NLGN3, NMNAT2, NPIPB5, PARP3, PAX8, PDZK1, PID1, POLD1, POP1, RGS11, RPS17, SCNN1D, SERHL2, SH2D2A, SH3TC2, SHE, SRPX, SULT1A3, SWT1, SYN1, THEM4, TNFRSF1B, USP2, WASF3, ZNF2, ZNF347, ZNF549

Column: 13073_2016_339_MOESM3_ESM.xls-ER-_pathS-hugo_id
Genes (134): ABCA2, ACER3, ACKR2, ACSL4, ADHFE1, ADIPOR2, AKR7L, ALS2CL, AMZ2, ANK2, ARHGAP15, ARHGAP24, ARMH4, ATL1, BEAN1, BTN3A3, C10orf88, C20orf204, C3orf18, CBS, CCDC77, CCRL2, CD99, CDK20, CEP15, CFAP119, CLBA1, CLEC1A, COMMD5, CPLX1, EDARADD, EFCAB13, ENOX2, EOGT, ERAP2, EYA2, FHIT, FLYWCH1, FOXRED2, GPC3, GPER1, HYDIN, IFI44L, IFT140, INPP5D, IRF5, ITGA6, KEAP1, KLHL13, KRABD4, LAMB3, LMF1, MAGED4B, MAP2, METTL17, MFSD8, MICAL1, MIER3, MINDY2, MITF, MTERF1, MTHFSD, NEK11, NME1-NME2, NME6, NOS1AP, NOX4, NUDT1, P2RY14, PAQR6, PAX8, PDZD4, PHACTR2, PHTF2, PLA2G4A, PMEL, PRR3, PRXL2A, PUS7L, RAB37, RAD51B, RADIL, RASGEF1A, RASGRP3, RASSF8, RC3H1, REC8, RERG, RIPK3, RTN2, S1PR5, SAMD14, SCAI, SEPTIN3, SH3BP2, SLC10A7, SLC26A1, SLC27A2, SLC9A5, SMIM8, SMYD3, SPDEF, SPRY3, ST6GALNAC3, STARD13, SUV39H2, SYT1, TANK, TAPT1, TGFBR3, TMEM108, TMEM117, TNFRSF18, TNFRSF8, TP73, TRAPPC2, TRIM32, TRIM36, TRPC6, URGCP, VAMP1, VNN1, XRRA1, ZFP2, ZNF239, ZNF285, ZNF430, ZNF540, ZNF548, ZNF557, ZNF584, ZNF689, ZNF84, ZSCAN20

Column: 13073_2016_339_MOESM3_ESM.xls-ER__pathS-hugo_id
Genes (96): ACTR3B, ADGRG6, AHRR, ALKBH6, AURKB, BAIAP3, BEND5, BOLA2, CBS, CCDC82, CD46, CDH13, CENPK, CFI, CHEK1, CHN2, CNTNAP1, COLGALT2, CPLX1, CYB5R5, DEDD, DIS3L, DISC1, DNAJC27, EBF1, ELOVL7, FAM107A, FAM131B, FERRY3, GGTLC2, GNAL, GPSM2, GRAP2, GTSE1, HLA-G, HMMR, HOXB6, IBA57, IL1RN, IRAG2, IRGQ, KIF15, L3MBTL3, L3MBTL4, LAIR1, LAMA2, LMLN, LRRC75A, MAP3K13, MCTP2, MPP3, NEDD4L, NIPA1, NKIRAS1, NME1-NME2, NMNAT2, NPIPB5, OSBPL6, PALM2AKAP2, PARD6A, PARP3, PGBD3, PID1, PMEPA1, POU2F1, POU2F2, PRELID3A, PRR16, PSTPIP1, RNASEL, RNF157, RNF24, RPL14, RUBCNL, SAMD12, SARDH, SERHL2, SFR1, SH2D2A, SIGLEC10, SLC25A19, SLC26A1, SLFN13, SP1, TCP11L1, TLCD3A, TMEM106A, TP73, TPM1, TPRG1, UBA3, ZNF19, ZNF573, ZNF583, ZNF671, ZNF786

Column: 13073_2016_339_MOESM3_ESM.xls-ER-_pathT-hugo_id
Genes (266): AASS, ABCA2, ABCG2, ABRAXAS1, ACKR4, ADIPOR2, AGAP4, AHRR, AKAP19, AKAP7, ALOX15B, ANKRD29, ANKS1B, ARHGAP15, ARHGAP19, ARHGEF26, ARHGEF6, ARMH4, ATF7, ATG9A, ATL1, BATF2, BCAR1, BTBD9, BTN3A3, C20orf204, C3orf52, CALCRL, CALML4, CATSPER2, CBFA2T3, CBS, CCDC110, CCDC77, CCDC82, CCR6, CCRL2, CD101, CD22, CD84, CD99L2, CDC25C, CDH3, CDIN1, CDON, CENPK, CENPP, CEP162, CFAP119, CHAMP1, CHIC1, CLCN4, CLCN6, CLEC1A, CLEC5A, CLIC5, CNEP1R1, CNTNAP1, COL24A1, COQ10A, CPS1, CPT1C, CTNND1, CYP26B1, DACH1, DENND1C, DGKD, DISC1, DNMT3B, DRC8, ECM2, EDARADD, EFCAB13, EGFLAM, EGR2, ELAPOR2, ELP5, EMID1, EPHB6, ERMARD, EZH1, FAM131B, FAM184A, FANCM, FCHO2, FCHSD2, FGF11, FGFR3, FHL1, FKTN, FOXN3, GAB3, GALNT15, GARNL3, GCC2, GCNT1, GCOM1, GCSAM, GHR, GPC3, GPER1, GPR68, GRAP2, HDX, HERC3, HNMT, HVCN1, IBA57, IL10RA, IL34, INPP5D, INVS, ITGAM, ITGB7, ITIH5, JAK1, KATNAL1, KCNJ5, KEAP1, KIF27, KPNA6, LILRA6, LILRB2, LPAR5, LPIN3, MAP3K13, MAPK10, MAPT, MBD5, MBOAT1, MCTP1, MIER3, MIGA1, MON2, MRO, MRPL42, MTHFSD, NCDN, NEGR1, NELL2, NFXL1, NHS, NOSTRIN, NOVA1, NPIPB5, NR5A2, NRF1, NUDT1, OSBP2, P2RY14, PALM2AKAP2, PAX6, PAX8, PDE8B, PDSS2, PDZD4, PGAP1, PHF23, PIEZO2, PIK3R5, PKP2, PLA1A, PLA2G4A, PLCB4, PLEC, POLK, POU2F3, PPP1R16B, PRDM10, PRELP, PRIMPOL, PRKACB, PRR3, PSD3, PTER, PTPN7, PTPRB, RAB27A, RAB37, RABGEF1, RAD52, RAD54L, RASA3, RASGRP1, RASGRP4, RASSF2, RASSF8, RAVER2, RERG, REV1, RNASEL, RNF214, RPL36A, RRN3, RTN2, SASH1, SCARF1, SDCBP2, SECISBP2L, SEMA3B, SERPINA3, SETD6, SGMS2, SH2D2A, SHROOM2, SLAMF7, SLC25A18, SLC25A30, SLC27A2, SLC37A2, SLCO2A1, SLCO2B1, SLFN12, SP1, SRGAP1, SRPX, STK38L, STK4, TANK, TAPT1, TBC1D13, TDRKH, TEK, TIAM1, TIE1, TMCC3, TMEM108, TMEM117, TMEM184A, TMEM266, TMTC1, TNFRSF18, TNFRSF1B, TNPO1, TRIM29, TRIM32, TRIM33, TRIM36, TRIM68, TRPV1, TTLL11, USP35, VAV1, WDR4, ZBTB48, ZFAT, ZFP37, ZHX3, ZMYM1, ZMYND10, ZNF419, ZNF430, ZNF445, ZNF546, ZNF548, ZNF565, ZNF606, ZNF619, ZNF623, ZNF662, ZNF667, ZNF763, ZNF772, ZNF84, ZNG1F, ZRANB3

Column: 13073_2016_339_MOESM3_ESM.xls-ER__pathT-hugo_id
Genes (117): ABCG2, ACTR3B, AGAP4, AHCYL2, ANGPT1, AP4S1, B3GNT5, BDKRB2, CCDC152, CCZ1B, CD209, CD72, CERKL, CFI, CLEC2D, CLEC4A, CLIP4, COLGALT2, COMT, DCLK2, DIPK1B, DUSP19, EDN1, ENO3, ENTPD1, EPHX2, ERMAP, FAM107A, FBXO36, FGF1, FGFR4, FMO3, FOLR2, GAREM1, GARIN5A, GNAL, GRAP2, HLA-B, HLA-G, HOXB6, HOXD1, HSPA12B, IBA57, IFNAR2, IGF2BP2, IRGQ, ITGA10, KIF15, KIFC3, KLC2, L3MBTL3, L3MBTL4, LAMB3, LMLN, LZTS2, MAMLD1, MAP3K13, MAP4K1, MAPRE2, MCF2L, MCTP1, MEST, MOB2, NCAM1, NEDD4L, NME1-NME2, NPIPB5, OSBPL6, PALM2AKAP2, PCDH19, PID1, PLPPR4, PMEL, PMEPA1, POU2F2, PPARG, PRELID3A, PRKAR1B, PRR16, PTHLH, PUS7, RALBP1, RASGEF1B, RASGRP2, RPL3, RTN1, RUBCNL, SARDH, SCARF2, SCML1, SFR1, SLC10A7, SLC37A2, SLC6A12, SLC8A1, SLFN13, SRGAP3, STX2, TAFA5, TAGAP, TLCD3A, TPRG1, VAV1, VPS39, ZFAND1, ZFP14, ZFP37, ZFYVE28, ZNF219, ZNF311, ZNF521, ZNF566, ZNF596, ZNF662, ZNF671, ZNF786, ZSCAN20
